Gene lists read by software from the paper's tables and supplementary files (Rummagene). Names were converted to human gene symbols, whatever the organism studied; row order is not kept.

Genes (44): IL17F, TGFB1, CCR6, CXCR3, PTGIR, PIN1, IL2RA, CCR5, IL15, CRP, AURKA, CXCL8, TREM1, IFNG, IL32, TNF, SOCS1, TNFRSF1A, IL17A, IL23R, TNFRSF1B, PTGS2, NFKB1, IL17RA, TLR4, AGER, IL6, PTX3, CSF1R, RNASEL, MIF, IL2, IL1B, ITGB3, IL10, CCL2, PTGS1, ITGA2, ICAM1, IL10RA, CAPN10, IL1R2, IL21R, IL4
Column: Table_1.docx-0-
Caption: statistical efficiency. Finally, a total of 47 SNPs were selected from 47 inflammation genes (**Table S1**)  Click here for additional data file

Genes (47): CCR9, CCR6, IL10, TGFB1, IFNG, TLR4, IL2, ITGA2, CSF1R, AURKA, IL32, CAPN10, IL1R2, RNASEL, IL1R1, CCR5, CXCR3, CRP, TNFRSF1A, IL17F, CCL2, PTX3, NFKB1, IL6, ICAM1, PTGS2, MIF, TNFRSF1B, IL17RA, IL23R, IL17A, TNF, PTGIR, PIN1, IL15, IL4, PTGS1, ITGB3, IL21R, TREM1, IL2RA, SOCS1, AGER, CXCL8, IL21, IL1B, IL10RA
Column: fonc-12-836117.nxml--Genes
Caption: individual association of each SNP with the prognosis of NSCLC patients was shown in **Table 2**  Associations of SNPs of inflammation genes with PFS and OS of advanced lung adenocarcinoma patients treated with EGFR-TKIsHR (95% CI)IL1BIL2IL2RAIL4IL6IL10IL15IL17AIL17FIL17RAIL21RIL23RIL32PTGS2CXCL8CCR9TNFAURKAPIN1ITGA2IL1R1IL1R2TGFB1AGERMIFICAM1CCR6TLR4CCR5RNASELIL10RATNFRSF1BCAPN10CRPNFKB1IL21CSF1RCCL2TREM1PTX3SOCS1IFNGCXCR3TNFRSF1APTGS1PTGIRITGB3

Paper: PMC8971721
